Source: Rummagene, which extracts columns of genes from supplementary tables. Genes are given as human symbols even where the study used another organism, and not in the table's order.

Genes (135): ADA, ADGRG1, ANGPT1, ANGPT2, ARTN, AXIN1, CA9, CCL11, CCL13, CCL17, CCL19, CCL2, CCL20, CCL23, CCL25, CCL28, CCL3, CCL4, CCL7, CCL8, CD244, CD27, CD274, CD28, CD4, CD40, CD40LG, CD5, CD6, CD70, CD83, CD8A, CDCP1, CRTAM, CSF1, CST5, CX3CL1, CXCL1, CXCL10, CXCL11, CXCL12, CXCL13, CXCL5, CXCL6, CXCL8, CXCL9, DCN, DNER, EGF, EIF4EBP1, FASLG, FGF19, FGF2, FGF21, FGF23, FGF5, FLT3LG, GDNF, GZMA, GZMB, GZMH, HGF, HMOX1, ICOSLG, IFNG, IL10, IL10RA, IL10RB, IL12B, IL12RB1, IL13, IL15, IL15RA, IL17A, IL17C, IL18, IL18R1, IL1A, IL2, IL20, IL20RA, IL22RA1, IL24, IL2RB, IL33, IL4, IL5, IL6, IL7, KIR3DL1, KITLG, KLRD1, LAG3, LAMP3, LGALS9, LIF, LIFR, LTA, MMP1, MMP10, MMP12, MMP7, MUC16, NCR1, NGF, NOS3, NRTN, NTF3, OSM, PDCD1, PDCD1LG2, PDGFB, PGF, PLAU, PTN, S100A12, SIRT2, SLAMF1, STAMBP, SULT1A1, TEK, TGFA, TGFB1, TNF, TNFRSF11B, TNFRSF12A, TNFRSF21, TNFRSF4, TNFRSF9, TNFSF10, TNFSF11, TNFSF12, TNFSF14, TSLP, VEGFA
Column: 41598_2026_61760_MOESM1_ESM.docx-3-HGNC_Symbol

Paper: PMC13558595
